Source: Rummagene, which extracts columns of genes from supplementary tables. Genes are given as human symbols even where the study used another organism, and not in the table's order.

Genes (124): ACBD7, ACOXL, ADISSP, AKNAD1, ANKFN1, ANKIB1, ARPC5L, ASB8, ASCL4, C15orf61, C17orf78, C1orf146, CACNG5, CALHM3, CCDC60, CDC14C, CFAP144, CNBD1, CXorf38, DBNDD1, DMRTC2, DNAH17, DOLPP1, EIF5AL1, FAM131B, FAM135A, FAM9C, FERRY3, FIRRM, GAGE2D, GARIN6, GDPD4, GLYATL3, GOLGA8B, GPBP1L1, GPR157, IGFL3, IQCJ, LCE2D, LCN12, LCN15, LEUTX, LGALS9B, LONRF3, LRRC10B, LRRC14B, LRRC2, LRRC23, LRRC43, LYPD2, MACF1, MED11, MEGF11, MORN2, MORN4, MPP4, MRPL48, MS4A14, MS4A6E, OR10J5, OR12D3, OR1F1, OR52L1, OR52W1, OR6K3, OR6N1, OR6N2, OR7A5, OR9G9, PCDHA13, PCDHA8, PEX39, PLCXD1, PMS2, PPP4R4, PRAMEF1, PRAMEF10, PRAMEF12, PRAMEF13, PRB3, PRR23C, PRRG4, PSD2, QTGAL, RESP18, RFPL4B, RFX8, RGPD5, RIBC1, RIMBP2, RNF151, RP1, RSBN1L, RSPH6A, SCGB1D4, SDR42E1, SECISBP2L, SFTA2, SHISA6, SLC35E4, SLC38A6, SPANXN1, SPATA2L, SSX5, SVOPL, TBL3, TMEM130, TMEM213, TMEM92, TMSB15B, TRIM48, TRIM49, TTC29, UBTFL1, UBXN10, VMA21, VMAC, VSIG10, ZDHHC18, ZNF136, ZNF221, ZNF679, ZNF763, ZNF800
Column: pone.0296029.s014.xlsx-OS-Cholangiocarcinoma-Gene

Genes (325): ABHD1, ABHD8, ABLIM2, ACBD4, ACOXL, ACTRT2, AGAP4, AGAP6, ALPK3, AMZ1, ANKAR, ANKDD1A, ANKRD13D, ANKRD24, ANKRD36, ANP32D, ASB6, B3GNT9, BEND5, BEND6, BTBD19, C11orf86, C12orf76, C14orf132, C17orf107, C1orf146, C1orf54, C20orf203, C3orf62, C5orf46, C7orf33, CAPN12, CATSPERB, CATSPERG, CC2D2B, CCDC116, CCDC142, CCDC149, CCDC154, CCDC159, CCDC17, CDC42SE1, CDCP2, CERCAM, CHSY3, CIBAR2, CIMAP1D, CIMIP5, CLEC2L, CLIP4, CMC1, COQ10B, CSNK1A1L, CYB5R5, DCAF5, DCHS2, DCST2, DHX40, DIPK1B, DNAAF9, DNAH17, DNAH6, DNAJC4, DRC11, DZIP1L, EID2B, FAM131C, FAM135A, FAM167B, FAM171A2, FAM193B, FAM43B, FAM81A, FAM81B, FBXL22, FBXO24, FBXW10B, FCGR2C, FER1L6, FHIP1A, FILIP1, FITM2, FOXB2, FOXD4L1, GAGE1, GAGE12J, GAGE13, GAGE2B, GLB1L3, GOLGA6C, GOLGA6L9, GSG1, H2AC6, H2BC18, HIGD1B, HOATZ, HS6ST3, HSBP1L1, IGLON5, IGSF21, IQCJ, JAKMIP3, KBTBD11, KCP, KCTD19, KCTD20, KIAA1143, KLHDC8A, KLHL30, KLHL38, KNDC1, KRT84, LCE6A, LENG8, LHFPL1, LIX1L, LONRF2, LRCH2, LRRC24, LRRC56, LRRC57, LRRCC1, LRRIQ3, LYG1, MAK16, MEGF6, MRPL20, MRPL22, MRPL45, MRPS18C, MRPS28, MRPS31, MUSTN1, MXRA8, NACAD, NBPF6, NCKAP5L, NEURL1B, NFXL1, NKAIN4, NOL9, NTN5, NXNL2, OR10A6, OR10C1, OR10H1, OR10H4, OR10T2, OR10X1, OR11A1, OR13C8, OR1C1, OR1L6, OR1S2, OR2B6, OR2L8, OR2M2, OR2T5, OR4F6, OR4K1, OR4M2, OR4X2, OR51B6, OR51M1, OR52E6, OR52N5, OR5B17, OR5B2, OR5J2, OR5K4, OR5P2, OR6C1, OR6Q1, OR7G3, OR9K2, OVCH2, OXNAD1, PABPC5, PCDHAC1, PCDHB1, PCDHB10, PCDHB12, PCDHB14, PCDHB15, PCDHB2, PCDHB5, PCDHB6, PCDHB7, PCDHGA12, PCDHGA2, PCDHGA8, PCP2, PDIK1L, PGCKA1, PLA2G12B, PMS2, PNPLA7, POLR2J3, POM121L12, PPP1R12C, PPP1R16A, PPP1R3E, PRAMEF22, PRAMEF6, PRB3, PRCD, PRPF40B, PRRT4, PRSS53, PSD2, PTCD2, PXT1, R3HCC1, RAB42, RBM27, RBMXL1, RHOXF2B, RNASE11, RNF150, RNF215, RPL26L1, S1PR3, SAMD13, SDR42E1, SEC31B, SECISBP2L, SEL1L3, SERF2, SERP2, SH2D5, SH3BP5L, SH3TC1, SLC16A6, SLC22A15, SLC25A35, SLC35B3, SLC45A1, SLC46A2, SLC7A6OS, SLFNL1, SMIM43, SPACA4, SPATS1, SPDYE2, SRRM3, SYPL2, TBC1D12, TBC1D13, TBC1D3G, TBC1D8, TBC1D9B, TCEAL2, TEKTIP1, TEKTL1, TFAP2D, TIGD2, TMCC2, TMEM121, TMEM132E, TMEM145, TMEM169, TMEM186, TMEM233, TMEM31, TMEM91, TRAPPC14, TRIM77, TSGA13, TSPAN10, TSPY4, TTC21A, TTC27, TTLL10, UBL4B, UBQLNL, UBTD1, UQCRHL, VCX2, VCY, VPS37D, VWDE, WDR17, WDR24, WDR31, WDR38, WDR86, WFDC10B, WFDC8, XAGE5, YJEFN3, YPEL4, YRDC, ZBTB47, ZCCHC9, ZDBF2, ZDHHC19, ZFP30, ZFR2, ZFTRAF1, ZNF248, ZNF25, ZNF26, ZNF276, ZNF282, ZNF333, ZNF394, ZNF404, ZNF425, ZNF428, ZNF43, ZNF467, ZNF483, ZNF527, ZNF532, ZNF552, ZNF607, ZNF620, ZNF676, ZNF804B, ZNF83, ZNF84, ZNF841, ZNF843, ZNF862, ZSCAN5B
Column: pone.0296029.s014.xlsx-OS-Colorectal_Cancer-Gene

Genes (82): ARMCX5, ASAH2B, C11orf65, C14orf132, C1orf105, C1orf94, C20orf141, C5orf52, C8orf48, CACNG5, CEP15, CFAP276, CNOT10, COQ10B, CRYBA2, CT45A3, CYS1, DNAJC5G, DOCK11, ENTREP1, FAM76A, FAM9C, FXYD4, GARIN4, GARNL3, GK3, GPR82, GXYLT1, H2AC7, H2BC14, ITPRIPL2, KBTBD6, KLHL32, KRT73, LRRC58, LYPD6B, MAP1LC3B2, MEGF6, NUDT19, NUDT7, OR1L3, OR2A4, OR2B2, OR4D1, PAN3, PLCXD1, PLEKHG7, PSME3IP1, RBM27, RBM43, RPRML, SATL1, SCML1, SEC61A2, SEZ6, SLC12A9, SLC16A5, TANC1, TBC1D13, TIGD5, TIGD7, TIMM17B, TMEM170A, TMEM183A, TMEM185A, TMEM220, TRMT2B, TTC14, TTLL2, TUBA4B, VWA5B2, WFDC6, YIPF6, ZCCHC10, ZCCHC3, ZNF25, ZNF600, ZNF674, ZNF775, ZNF790, ZSCAN10, ZSCAN23
Column: pone.0296029.s014.xlsx-OS-Esophageal_Carcinoma-Gene

Genes (233): ACTR3C, AGAP4, ALLC, AMMECR1L, ATP13A5, B3GNT9, BIVM, C10orf67, C1orf226, C2CD2, C2CD4D, C2orf68, C5orf24, C5orf46, C6orf120, C7orf25, C8orf74, C9orf50, CACNG5, CCDC127, CCDC87, CEP15, CGB7, CNFN, CNPY1, CNPY4, CPN2, CRYGN, CTAGE6, CTAGE9, CXorf65, DCAF10, DHRS13, DHX57, DUSP21, DUXA, DYNLT2, DYTN, EFHB, ENTHD1, FAM117B, FAM135A, FAM174A, FAM185A, FAM199X, FAM90A1, FBXO27, FBXO30, FBXO46, FIGNL2, FOXD4L3, FRYL, GAB4, GAL3ST2, GARIN6, GPATCH2, GPR153, GPR25, GRXCR1, GTF3C3, GUCA1C, HIGD2B, HUS1B, IGFL1, IL17REL, ILDR2, INO80D, ITPRID1, KIAA0513, KIAA1191, KIF12, KRT27, KRT28, KRT32, LCE2B, LCN9, LRRC61, LUZP2, MED10, MPP4, MRPL35, MSMP, MUC2, NACAD, NFXL1, NOPCHAP1, NTN5, OR11H12, OR11L1, OR13F1, OR2A2, OR2A7, OR2AG1, OR2L8, OR2T5, OR4C11, OR4F5, OR4K1, OR52B2, OR56A5, OR5AP2, OR5M11, OR5P2, OR5P3, OR5T3, OR6C3, OR6C68, OR6C76, OR6K3, OVCH1, PATE4, PGPEP1L, PHAF1, PHGR1, PKDREJ, PLGLB2, PM20D2, PNLIPRP3, PODNL1, POM121L2, POU5F2, PPM1J, PRAMEF10, PRAMEF14, PRB2, PRPF38B, RCOR3, RDH14, RFESD, RFPL1, RNF151, RNF175, RP1, SAMD1, SAP130, SCML4, SEPTIN4, SH2D5, SHISA6, SLC10A5, SLC35E3, SLC38A10, SLC45A1, SLC46A2, SLC7A13, SLC9A4, SNRNP35, SPAG17, SPDYE3, SPMAP2, SRRM5, SULT6B1, SUSD1, SUSD5, TBCEL, TCEAL6, THSD7B, TM2D2, TM4SF19, TMCO2, TMEM116, TMEM120A, TMEM171, TMEM185A, TMEM52, TMEM60, TMEM80, TRIM43, TSPAN17, TSTD2, TTC23, TTC28, TTC9B, TTLL8, UFSP1, VAT1L, WDR64, WDR7, ZBTB37, ZFP14, ZNF117, ZNF121, ZNF221, ZNF223, ZNF225, ZNF227, ZNF257, ZNF260, ZNF280C, ZNF284, ZNF33B, ZNF37A, ZNF383, ZNF414, ZNF429, ZNF430, ZNF431, ZNF432, ZNF442, ZNF445, ZNF480, ZNF493, ZNF525, ZNF534, ZNF546, ZNF555, ZNF557, ZNF559, ZNF560, ZNF564, ZNF568, ZNF570, ZNF618, ZNF626, ZNF627, ZNF628, ZNF674, ZNF682, ZNF701, ZNF708, ZNF709, ZNF717, ZNF732, ZNF766, ZNF780A, ZNF823, ZNF829, ZNF841, ZNF844, ZNF845, ZNF878, ZSCAN12, ZSCAN5A
Column: pone.0296029.s014.xlsx-OS-Glioblastoma_Multiforme-Gene

Genes (397): ACBD4, ACBD7, AGAP5, AHDC1, AMIGO3, ANKAR, ANKRD29, ANKRD33, ANKRD44, ARGFX, ARHGEF33, ARHGEF38, ARMC6, ARMCX5, ASAH2B, ATP9B, ATXN7L1, ATXN7L2, BEND7, BHLHE23, BRME1, BSDC1, C10orf105, C10orf120, C11orf21, C11orf42, C12orf56, C14orf119, C16orf86, C17orf100, C19orf44, C1orf105, C21orf58, C2CD4D, C2orf66, C2orf72, C2orf76, C3orf62, C3orf70, C5orf34, C5orf47, C8orf74, C9orf152, C9orf153, CC2D2B, CCDC14, CCDC142, CCDC144A, CCDC146, CCDC149, CCDC15, CCDC150, CCDC157, CCDC160, CCDC18, CCDC30, CCDC43, CCDC71, CEACAM21, CFAP184, CFAP263, CHTF8, CIMIP2C, CLEC3A, CLRN3, CORO2B, CR1L, CRIP3, CT45A2, CT45A3, CT47A1, CYB561D1, DCST2, DDX19A, DNAI3, DNAI4, DNAI7, DOCK11, DPM2, DTHD1, ECHDC2, EIF1AY, EML5, EML6, EPCIP, EVPLL, FAHD2B, FAM117B, FAM151A, FAM161B, FAM162B, FAM169A, FAM171A1, FAM177B, FAM180B, FAM193B, FAM53B, FAM76A, FAM78A, FAM81A, FAM9B, FBXO46, FBXO48, FBXW9, FER1L6, FGD2, FITM2, FOXD4L1, FOXD4L3, GNG10, GNG8, GOLGA6B, GPBP1L1, GPR137C, GPR21, GPR25, GREB1L, GRIP2, GTSF1L, GXYLT2, H1-7, HAPSTR1, HDIP1, HEATR5A, HERPUD2, HMGXB3, HOATZ, IGDCC3, IGFL4, IL17REL, IL40, IMP4, IQCC, IQCK, ISG20L2, ITPRIPL1, KANK3, KIAA0040, KIAA1143, KIAA1958, KLC4, KLHL35, KLHL36, KRABD2, KRT39, KRT82, LCE2D, LCN12, LCNL1, LENG8, LRGUK, LRRC31, LRRC56, LRRN4CL, LY6G5B, MAB21L4, MAGEF1, MAGIX, MANBAL, MANEAL, MAP1LC3B2, MAP7D2, MEGF6, MEX3D, MRPL32, MRPL33, MRPL35, MRPL50, MRPS14, MRPS25, MS4A15, MS4A5, MYO15B, MYO1H, N4BP3, NBPF10, NBPF14, NIBAN3, NOMO2, NPB, NRK, NUDT7, OR10W1, OR12D3, OR1M1, OR1N1, OR2J2, OR2S2, OR2T5, OR2W1, OR4D5, OR4D9, OR52N4, OR56B4, OR5K2, OR6N1, OR7C1, PCDHA10, PCDHA4, PCDHB12, PCDHB16, PCP2, PDIK1L, PGBD2, PIGS, PLCXD1, PLEKHG7, PLEKHH3, PPDPF, PPM1N, PPP1R3E, PRR23C, PTX4, PWWP3B, RAD21L1, RBM18, RBM33, RFTN2, RIBC2, RLIG1, RNASE10, RNF149, RPL26L1, RSPH6A, SACK1C, SAMD10, SASH3, SCML4, SEC11C, SEC31B, SERINC4, SEZ6, SFI1, SFT2D1, SH3BP5L, SHISA4, SLC16A6, SLC25A45, SLC38A6, SLC5A12, SLC6A16, SLC7A6OS, SMTNL2, SP9, SPACA4, SPACDR, SPAG17, SPNS3, SPRYD3, STK11IP, SULT6B1, SYT15, TAF6L, TASL, TBC1D17, TBC1D8, TCEAL4, TCEAL8, TCEANC, TDRD5, TEDDM1, TEKTIP1, TIGD3, TMED4, TMEM101, TMEM132C, TMEM144, TMEM150C, TMEM179, TMEM185B, TMEM187, TMEM208, TMEM215, TMEM220, TMEM225, TMEM50B, TMEM63C, TMEM87B, TMEM92, TMSB4Y, TOMM5, TRANK1, TRIML2, TSPAN11, TSPYL6, TSTD2, TTC13, TTC21A, TTC24, TTC9C, TTLL1, TTLL10, TTLL9, TTPAL, UBTFL1, UNC13C, USP54, USP9Y, VHLL, VMA21, VWA3A, VWDE, WDR27, WDR47, WDR54, WDR5B, WDR90, YJU2B, ZBED2, ZBED5, ZBTB49, ZCCHC10, ZCCHC18, ZCWPW2, ZDHHC4, ZFP14, ZFP2, ZFP3, ZFR2, ZFY, ZMAT1, ZNF101, ZNF157, ZNF169, ZNF17, ZNF18, ZNF180, ZNF181, ZNF20, ZNF225, ZNF232, ZNF233, ZNF235, ZNF250, ZNF260, ZNF264, ZNF283, ZNF317, ZNF324, ZNF333, ZNF345, ZNF354C, ZNF362, ZNF37A, ZNF414, ZNF432, ZNF440, ZNF441, ZNF491, ZNF493, ZNF500, ZNF501, ZNF510, ZNF518A, ZNF541, ZNF546, ZNF548, ZNF557, ZNF558, ZNF562, ZNF564, ZNF566, ZNF571, ZNF575, ZNF577, ZNF581, ZNF596, ZNF621, ZNF627, ZNF630, ZNF649, ZNF678, ZNF679, ZNF684, ZNF700, ZNF708, ZNF737, ZNF749, ZNF763, ZNF764, ZNF766, ZNF775, ZNF776, ZNF780B, ZNF799, ZNF80, ZNF823, ZNF831, ZNF843, ZNF846, ZNF862, ZNF878, ZNF879, ZNF880, ZSCAN12, ZSWIM4, ZZEF1
Column: pone.0296029.s014.xlsx-OS-Head_Neck_SquamousCellCarci-Gene

Genes (352): AADACL2, ADAD2, AFG2B, ALLC, AMZ1, ANKIB1, ANKRD31, ANKRD34A, ANKRD34C, ANKRD36B, ANKRD7, ANKRD9, ANTKMT, AP3S2, AP4E1, APOBEC4, ASB13, ASB14, ASB15, ASB6, BAHCC1, BBLN, BEX5, BRME1, BTBD8, C11orf86, C12orf60, C16orf82, C1orf21, C22orf42, C2CD4D, C2orf15, C2orf78, C5orf22, C5orf34, C8orf76, CCDC106, CCDC12, CCDC138, CCDC150, CCDC157, CCDC18, CCDC74A, CCDC77, CCDC82, CCNJL, CDCP2, CFAP20DC, CFAP276, CGB1, CIMAP1D, CLDN22, CLRN3, CNOT10, COMTD1, COX7B2, CRACD, CT45A3, CT47A1, CT47B1, CTU2, CXorf58, DBNDD1, DCAF4L2, DEFB123, DEPDC7, DHX40, DHX57, DMRTB1, DNAI3, DNAJC18, DUXA, DYDC2, EDDM3A, EEIG1, EFHB, EIF3CL, FAM120AOS, FAM133B, FAM151B, FAM161B, FAM167B, FAM177A1, FAM178B, FAM53B, FBXO48, FHAD1, FHIP2A, FIRRM, FIZ1, FNDC7, FOXD4L1, FRMD1, GAB4, GAGE1, GAGE10, GAGE13, GAGE2A, GAGE2E, GARIN3, GARIN5A, GARIN5B, GARRE1, GKAP1, GOLGA8A, GPR19, GREB1L, GRXCR1, GSTT2, GXYLT2, H1-7, H2AC14, H2BW2, HEATR5B, IGFL4, IGSF22, INTS8, KANK3, KCNK7, KIAA0753, KIAA1586, KIF12, KLHDC4, KLHL26, KLHL38, KRT82, LCE1F, LCE2A, LCTL, LMBRD2, LMLN, LRFN3, LRIT2, LRRC10, LRRC20, LRRC49, LRRC56, LRRC58, LRRC70, LRRIQ3, LRRIQ4, LYRM2, LZIC, MACIR, MAGEB10, MAGEB16, MAGEB3, MAGEB6, MAMDC4, MAP1LC3B2, MAP7D2, MBD3L5, METTL2A, MLLT6, MORN2, MRPS14, MRPS17, MRPS24, MS4A13, NAA38, NBPF14, NEURL1B, NIPAL2, NOL10, NRN1L, NSMCE1, NT5DC1, NT5DC3, NUP62CL, OR10A2, OR10H1, OR10H5, OR10W1, OR13F1, OR2A12, OR2G6, OR2T11, OR2T3, OR2T5, OR2T6, OR3A3, OR4K15, OR4N2, OR51I1, OR51L1, OR52D1, OR52E2, OR52J3, OR52N2, OR52N5, OR5C1, OR5H2, OR5M11, OR6A2, OR7C2, OR8H1, OR8S1, PABIR2, PAGE2, PAGE2B, PCMTD2, PGAP6, PIGX, PLSCR2, PMS2, PNLIPRP3, PNPLA7, POM121C, POMZP3, POTEA, POTEC, POTEH, PPDPF, PRAMEF22, PRB1, PRB2, PRR12, PRR23A, PRR23B, PSME3IP1, PTCD2, PTH2, PUS7L, PWWP2B, QSER1, R3HDM1, RAB42, RAI2, RALGAPA2, RBM27, REDIC1, RHOXF2B, RIBC2, RNF150, RNF44, RPRD2, RPUSD3, RUMY2, RUMY4, RUSF1, SAAL1, SCGB1D4, SEC61A2, SERF1A, SFT2D2, SH2D5, SHROOM1, SIAH3, SIRAL2, SLC22A14, SLC22A15, SLC25A40, SLC25A44, SNTN, SPANXN1, SPATA21, SPDYE5, SPEM1, SPNS3, SPRING1, SPSB3, SSX3, SSX5, SSX7, SUN3, SUSD1, TBC1D17, TBL3, TCEAL2, TDRD12, TEKTIP1, TEKTL1, TEX13B, TGM7, THAP5, TIGD2, TLCD3B, TMC4, TMEM141, TMEM143, TMEM170A, TMEM186, TMEM187, TMEM203, TMEM208, TMEM218, TMEM219, TMEM229A, TMEM51, TMEM64, TMSB15B, TRIM60, TRMT2B, TSC22D2, TSPY2, TSPY3, TSPY4, TTC9C, TTLL8, UNC93A, UNKL, VCY, VWA5B2, WDR17, WDR24, WDR49, WFDC3, WFDC6, XKR5, XKR9, YIPF2, ZAR1L, ZBBX, ZBTB34, ZC3H18, ZCCHC13, ZCCHC3, ZDHHC1, ZFP41, ZFTA, ZFTRAF1, ZMYM1, ZNF157, ZNF197, ZNF229, ZNF273, ZNF276, ZNF280A, ZNF286A, ZNF354B, ZNF37A, ZNF385D, ZNF431, ZNF474, ZNF48, ZNF487, ZNF530, ZNF558, ZNF562, ZNF583, ZNF611, ZNF618, ZNF621, ZNF629, ZNF646, ZNF682, ZNF695, ZNF705D, ZNF768, ZNF837, ZSCAN18, ZXDB
Column: pone.0296029.s014.xlsx-OS-Kidney_Chromophobe-Gene

Genes (1058): AARSD1, ABCA10, ABHD14A, ABHD14B, ABHD8, ABTB3, ACBD7, ACCSL, ACOXL, ACTMAP, ACTR3C, ADAM20, ADAM32, ADCK5, ADISSP, ADNP2, AGAP4, AGAP5, AGAP6, AKAP19, AKNAD1, ALKBH6, ALLC, AMIGO3, AMZ1, ANKFN1, ANKIB1, ANKRD10, ANKRD13B, ANKRD13D, ANKRD16, ANKRD31, ANKRD33, ANKRD34A, ANKRD36, ANKRD39, ANKRD40, ANKRD44, ANKRD7, ANKRD9, AP4S1, ARGFX, ARHGAP28, ARHGAP42, ARL10, ARL16, ARL5C, ARL9, ARMC6, ARMC7, ARPC5L, ASB13, ASB16, ASPHD2, ATF7IP2, ATP10D, ATP13A4, ATP8B3, ATXN7L2, ATXN7L3B, BBLN, BCL7C, BEND6, BET1, BEX5, BRD10, BSPRY, BTBD8, BTF3L4, BTNL3, C10orf53, C10orf95, C11orf24, C11orf52, C16orf86, C17orf58, C17orf67, C19orf47, C19orf53, C19orf73, C1QL1, C1QTNF8, C1orf115, C1orf122, C1orf146, C1orf159, C1orf162, C1orf174, C1orf210, C1orf216, C1orf53, C1orf54, C1orf94, C20orf141, C20orf203, C21orf58, C2orf68, C2orf76, C3orf49, C3orf70, C5orf34, C5orf58, C6orf118, C6orf136, C6orf141, C6orf163, C6orf62, C8orf33, C8orf76, C9orf85, CACHD1, CACNG6, CASKIN1, CASKIN2, CCDC107, CCDC12, CCDC121, CCDC137, CCDC14, CCDC146, CCDC154, CCDC158, CCDC17, CCDC18, CCDC33, CCDC42, CCDC57, CCDC73, CCDC74A, CCDC74B, CCDC77, CCDC85A, CCDC85B, CDC14C, CDC42SE1, CDHR4, CDRT4, CEACAM21, CENATAC, CERCAM, CFAP107, CFAP263, CFAP276, CFAP90, CGB1, CGB2, CGB7, CHCHD7, CHIC1, CHTF8, CIBAR2, CIMAP1C, CIMAP1D, CIMIP1, CIMIP2C, CIRSR, CLDND2, CLEC18B, CLEC2L, CLIP4, CLMB, CNFN, CNPY1, CNST, COMTD1, CORO2B, COX7B2, CPN2, CPXCR1, CRYBA2, CSRNP2, CSRNP3, CSTPP1, CT45A2, CT45A3, CT45A6, CT47A1, CTAGE6, CTAGE9, CTRB2, CTU2, CTXN1, CWF19L2, CYB5R5, CYS1, CZIB, DBNDD2, DCAF10, DCAF15, DCAF4L1, DCAF4L2, DCAKD, DCP1B, DCST2, DCTN6, DDX51, DDX55, DEFB116, DEPDC4, DHRS12, DHRS13, DHRS7B, DHX37, DHX40, DIP2B, DIPK1C, DMXL1, DNAAF9, DNAH17, DNAH3, DNAH6, DNAI4, DNAI7, DNAJC16, DNAJC18, DNHD1, DNLZ, DOLPP1, DPM2, DPM3, DQX1, DSEL, DTWD2, DYDC1, DYNLT2, DYNLT5, ECHDC3, ECT2L, EFCAB10, EFCAB7, EIF1AD, EIF5AL1, ELFN2, ENDOD1, ENTHD1, EOLA2, ETV3L, EXD1, FAHD2A, FAM110A, FAM117B, FAM131A, FAM161B, FAM168B, FAM170A, FAM170B, FAM174C, FAM177A1, FAM186A, FAM193B, FAM32A, FAM53A, FAM53B, FAM76A, FAM78B, FAM81B, FAM86B2, FAM89A, FAM9B, FBLL1, FBRSL1, FBXL16, FBXL6, FBXL8, FBXO24, FBXO33, FBXO34, FBXO46, FBXO48, FCF1, FCHSD1, FHIP1A, FIGNL2, FILIP1, FITM2, FIZ1, FNBP4, FNDC7, FOXB2, FOXD4L1, FOXD4L6, FRYL, FSAF1, FTHL17, GAGE1, GAGE12J, GAGE13, GAGE2A, GAGE2D, GAGE2E, GAL3ST2, GAL3ST4, GARIN2, GARNL3, GARRE1, GFOD1, GJD4, GK3, GLIPR1L2, GLT1D1, GOLGA6B, GOLGA6C, GOLGA6L1, GOLGA6L10, GOLGA6L9, GOLGA8A, GOLGA8B, GOLGA8F, GOLT1A, GPATCH4, GPR137C, GPR153, GPR157, GPR19, GPR21, GPRASP3, GPX6, GRAMD1C, GSG1, GTF3C4, GTF3C6, H1-6, H2BW2, HAPSTR1, HDDC2, HDHD2, HDHD3, HEATR5A, HEATR5B, HEPN1, HHIPL1, HHIPL2, HHLA1, HINT3, HMSD, HPDL, HUS1B, IFI27L2, IGDCC3, IGFL2, ILDR2, IMP4, INTS8, IQCE, IQCF6, IRGQ, JAKMIP3, KATNIP, KBTBD12, KBTBD3, KBTBD4, KBTBD6, KCNK7, KCTD20, KCTD4, KIAA0753, KIAA1143, KIAA1191, KIAA1210, KIAA1328, KIAA1614, KIAA1671, KIAA1958, KLC4, KLHDC10, KLHDC4, KLHL17, KLHL23, KLHL28, KLHL35, KLHL36, KLHL4, KLHL5, KLHL8, KRABD2, KRABD3, KRT27, KRT39, KRT76, KTI12, LAGE3, LCA5L, LCE5A, LCN15, LCTL, LDAF1, LDLRAD1, LENG8, LENG9, LEPROTL1, LEUTX, LGALS9C, LMBRD2, LONRF3, LPCAT4, LRCH3, LRRC14, LRRC20, LRRC31, LRRC37A, LRRC37A3, LRRC45, LRRC46, LRRC49, LRRC56, LRRC58, LRRC61, LRRC70, LY6G5B, LYPD2, LYSMD3, LZIC, MACF1, MAGEB10, MAGEB18, MAGEB6, MANBAL, MANEAL, MAP6D1, MAP7D1, MATCAP1, MATN4, MBLAC2, MDN1, MED10, MEGF9, MEIG1, METTL8, MEX3D, MFAP3L, MIX23, MPP4, MRPL14, MRPL15, MRPL17, MRPL20, MRPL21, MRPL24, MRPL43, MRPL50, MRPL51, MRPL52, MRPL53, MRPL55, MRPL9, MRPS10, MRPS11, MRPS15, MRPS17, MRPS18A, MRPS21, MRPS25, MRPS26, MSMP, MTMR10, MXRA8, MYADML2, MYO1H, MYOZ3, MYPOP, NAA38, NACA2, NBPF1, NBPF10, NBPF3, NBPF4, NCKAP5L, NFXL1, NHSL2, NICOL1, NIPAL1, NKAIN4, NKPD1, NOC4L, NOP16, NOPCHAP1, NPB, NPEPL1, NSMCE1, NT5DC1, NTN5, NUDT17, NUDT19, NXNL2, ODF2L, OGFOD2, OR10H3, OR11A1, OR11H12, OR11H4, OR12D2, OR13A1, OR13J1, OR14A16, OR2A25, OR2B6, OR2C1, OR2H1, OR2K2, OR2T29, OR2T3, OR4C6, OR51I1, OR52H1, OR5C1, OR5H1, OR5I1, OR5V1, OR6K6, OR7A5, OR8S1, ORMDL2, OST4, PABIR2, PABIR3, PABPC4L, PACC1, PAGE2, PAGE3, PAQR4, PCDHA2, PCDHAC1, PCDHB1, PCDHB2, PCDHGA4, PCDHGC5, PCGF5, PCYOX1L, PDIK1L, PEX39, PFN4, PGBDF, PGCKA1, PGPEP1L, PHAF1, PHTF1, PHYHIP, PHYHIPL, PLA2G4F, PLAC8L1, PLCXD1, PLEKHG4B, PLSCR5, PODNL1, POFUT3, POLR2J3, POM121L2, POU5F2, PPIAL4D, PPM1J, PPM1N, PRCD, PRDM7, PRELID2, PRLH, PRPF40B, PRR15L, PRR22, PRR3, PRRT3, PRSS38, PRSS53, PSAPL1, PSME3IP1, PSMG4, PTAR1, PTCD1, PUSL1, PWWP3B, QNG1, QTGAL, RAI2, RALGAPA2, RANBP3L, RANBP6, RAPGEFL1, RASA2, RASGEF1A, RASGEF1C, RBIS, RBM18, RBM27, RBM33, RBM34, RBM42, RBM43, RBMXL1, RETSAT, REXO1, RFNG, RFTN2, RGPD8, RHBDL1, RIBC2, RIMBP3C, RIMKLA, RNASE11, RNF151, RNF166, RNF175, RNF215, RNFT2, RP1, RPL22L1, RPRD2, RPS6KL1, RPUSD1, RPUSD3, RRM2, RRP15, RSPH10B2, RSPH3, RTBDN, RUMY2, RUMY4, RUNDC3A, RUSF1, SAAL1, SAC3D1, SACK1C, SACK1E, SAGE1, SAMD1, SAMD10, SAMD5, SANBR, SATL1, SBK2, SBNO1, SEC22A, SEC31B, SEC61A2, SECISBP2L, SEPTIN4, SERF2, SERINC4, SERPINA11, SF3B5, SFI1, SFMBT2, SFT2D1, SFXN5, SH2D4B, SH2D6, SH3BGRL2, SH3YL1, SHE, SHISA4, SHISA6, SIPA1L1, SIRAL2, SLC10A5, SLC10A6, SLC12A9, SLC22A15, SLC22A24, SLC22A25, SLC23A3, SLC25A30, SLC25A35, SLC25A39, SLC35A5, SLC35E4, SLC35F5, SLC35H1, SLC38A10, SLC38A11, SLC38A12, SLC46A2, SLC5A12, SLC61A1, SLC9A4, SLFNL1, SMTNL2, SNAPC2, SNRNP25, SNRNP35, SNURF, SNX21, SNX22, SNX30, SNX32, SP140L, SP5, SP9, SPACA4, SPACDR, SPAG17, SPANXN1, SPANXN3, SPANXN4, SPANXN5, SPATA21, SPATA9, SPDYE5, SPINK13, SPMAP2, SPNS3, SPOCD1, SPOPL, SPRING1, SPRR2B, SPRR2E, SPTY2D1, SRL, SRRM5, SS18L2, SSBP4, SSX3, SSX7, STEEP1, STK11IP, SUN3, SURF2, SYCE1L, SYCP2L, SYDE2, SYNGR4, SYNRG, SYT15, TAF6L, TAFA3, TANC1, TBC1D19, TBC1D26, TBC1D28, TBC1D3, TBC1D3B, TBC1D3G, TBC1D3H, TBC1D8B, TCEAL4, TCP11L1, TCP11L2, TEX9, THAP10, THAP3, THAP5, THAP8, THNSL1, TIGD1, TIGD5, TIMCC, TIMM17B, TIPE1, TLCD1, TLCD3B, TM4SF19, TMC3, TMCC3, TMED4, TMED7, TMED8, TMEM120B, TMEM125, TMEM128, TMEM134, TMEM135, TMEM138, TMEM14C, TMEM150C, TMEM151B, TMEM161A, TMEM164, TMEM170A, TMEM171, TMEM174, TMEM177, TMEM179B, TMEM184C, TMEM190, TMEM192, TMEM200C, TMEM208, TMEM209, TMEM213, TMEM214, TMEM219, TMEM220, TMEM223, TMEM232, TMEM233, TMEM25, TMEM39B, TMEM40, TMEM42, TMEM44, TMEM47, TMEM50A, TMEM53, TMEM60, TMEM61, TMEM63C, TMEM69, TMEM72, TMEM81, TMEM82, TMPPE, TMPRSS11B, TOMM20L, TOMM40L, TOMM5, TP53I13, TPRG1, TRABD, TRAPPC14, TRAPPC2L, TRAPPC5, TRIM74, TRIML2, TRNP1, TRPT1, TSEN34, TSLIG3B, TSNAXIP1, TSPAN10, TSPAN17, TSPYL4, TSSC4, TSTD1, TTC13, TTC21A, TTC22, TTC28, TTC32, TTC9, TTLL10, TTLL11, TTLL2, TTLL9, TTPAL, TXNDC16, TYW3, UBFD1, UBL4B, UBQLNL, UBTD1, UBXN10, UEVLD, UFSP1, UGT3A1, UNKL, UQCC6, UQCRHL, UTP14C, VCF1, VCF2, VHLL, VMAC, VPS13D, VPS35L, VSIG10L, VSTM2B, VWA3A, VWA5B2, VWDE, WDR17, WDR27, WDR31, WDR44, WDR47, WDR49, WDR53, WDR7, WDR90, WDR93, WDSUB1, WFDC10A, WFDC10B, WFDC11, WFDC13, WFDC3, WFDC6, WFDC8, XKR7, XRRA1, YIPF2, YIPF6, YJEFN3, YJU2B, YLPM1, YPEL2, YRDC, ZBBX, ZBTB26, ZBTB37, ZBTB44, ZC3H11D, ZC3HAV1L, ZCCHC18, ZDHHC12, ZDHHC18, ZDHHC24, ZFP14, ZFP2, ZFP3, ZFP30, ZFP92, ZFTRAF1, ZGLP1, ZMAT1, ZMAT5, ZMYND15, ZMYND19, ZNF107, ZNF117, ZNF134, ZNF136, ZNF14, ZNF140, ZNF155, ZNF17, ZNF18, ZNF180, ZNF181, ZNF189, ZNF19, ZNF221, ZNF222, ZNF225, ZNF248, ZNF250, ZNF251, ZNF253, ZNF256, ZNF26, ZNF260, ZNF273, ZNF276, ZNF280A, ZNF280B, ZNF280C, ZNF282, ZNF317, ZNF32, ZNF320, ZNF329, ZNF334, ZNF337, ZNF33B, ZNF343, ZNF347, ZNF354C, ZNF385D, ZNF391, ZNF394, ZNF404, ZNF414, ZNF416, ZNF428, ZNF429, ZNF430, ZNF432, ZNF439, ZNF440, ZNF441, ZNF444, ZNF446, ZNF45, ZNF470, ZNF480, ZNF483, ZNF487, ZNF497, ZNF501, ZNF510, ZNF511, ZNF517, ZNF518B, ZNF543, ZNF544, ZNF548, ZNF549, ZNF551, ZNF552, ZNF555, ZNF557, ZNF561, ZNF564, ZNF568, ZNF570, ZNF573, ZNF578, ZNF579, ZNF583, ZNF585A, ZNF585B, ZNF595, ZNF605, ZNF611, ZNF613, ZNF614, ZNF615, ZNF616, ZNF619, ZNF623, ZNF625, ZNF627, ZNF641, ZNF649, ZNF669, ZNF670, ZNF678, ZNF682, ZNF684, ZNF689, ZNF695, ZNF697, ZNF700, ZNF704, ZNF705A, ZNF706, ZNF707, ZNF709, ZNF716, ZNF717, ZNF718, ZNF732, ZNF738, ZNF765, ZNF770, ZNF771, ZNF772, ZNF773, ZNF774, ZNF775, ZNF776, ZNF777, ZNF778, ZNF780A, ZNF782, ZNF787, ZNF789, ZNF790, ZNF791, ZNF792, ZNF80, ZNF804B, ZNF813, ZNF814, ZNF827, ZNF829, ZNF83, ZNF836, ZNF841, ZNF844, ZNF845, ZNF862, ZNF880, ZNG1E, ZNRD2, ZSCAN10, ZSCAN12, ZSCAN2, ZSCAN20, ZSCAN23, ZSWIM4, ZXDB
Column: pone.0296029.s014.xlsx-OS-KidneyRenal_ClearCellCarci-Gene

Genes (549): ABHD1, ACBD4, ACBD7, ACSM4, AKNAD1, AKR7L, ANKFN1, ANKMY2, ANKRD29, ANKRD30B, ANKRD31, ANKRD33, ANKRD34A, ANKRD34C, ANKRD35, APCDD1L, APOL4, APOL5, ARHGAP42, ARHGEF33, ARID3C, ARL6IP6, ASB13, ASPHD2, ATAD3C, BAGE, BEND5, BET1, BEX5, BRME1, BSPRY, BTBD17, BTNL8, C11orf24, C11orf65, C11orf86, C14orf132, C16orf86, C17orf107, C17orf58, C17orf67, C1QL1, C1QL2, C1QTNF7, C1orf198, C1orf21, C1orf210, C1orf53, C1orf74, C1orf94, C20orf141, C20orf144, C21orf58, C2CD4C, C2orf72, C2orf78, C3orf70, C5orf34, C5orf46, C6orf136, C8orf76, C9orf40, C9orf57, CACHD1, CALHM2, CAPN14, CCDC117, CCDC127, CCDC148, CCDC157, CCDC33, CCDC51, CCDC71, CCDC90B, CCNJL, CDC42SE1, CERCAM, CFAP90, CHSY3, CIBAR2, CIMAP1D, CIROZ, CIRSR, CLEC2L, CLMB, CNBD1, CNPY1, CNPY4, CNST, COL20A1, COX7B2, CPNE2, CPSF4L, CRACD, CREG2, CRIP3, CRYGN, CT45A2, CT45A3, CT45A6, CT47A1, CT47B1, CYB561D1, CYB5D1, CYRIA, DALRD3, DCAF12L2, DCAF8L1, DCAF8L2, DCHS2, DEFB121, DEFB123, DENND10, DHRS7B, DHRS7C, DHX37, DIPK1A, DIPK2B, DNAI3, DNAI7, DNTTIP2, DQX1, DRC11, DYTN, ECM2, EDDM3A, EEIG1, EEIG2, EFCAB6, EID3, EIF1AD, EIF4E1B, EPPK1, EVPLL, FAM124B, FAM131C, FAM149B1, FAM162B, FAM171A1, FAM171A2, FAM171B, FAM174B, FAM178B, FAM184A, FAM20B, FAM47B, FAM76A, FAM78B, FAM81B, FAM9B, FAM9C, FBXL18, FBXO30, FBXO33, FBXO46, FIRRM, FNDC8, FRRS1, GAGE1, GAGE12J, GAGE13, GAGE2A, GAGE2B, GAGE2D, GAGE2E, GAL3ST2, GARIN2, GARNL3, GAS2L2, GFOD1, GLOD5, GOLT1A, GPR156, GPR179, GPR19, GPR21, GTF3C3, GTSF1L, GUCA1C, GXYLT2, H2BC13, H2BC17, H2BC18, HERPUD2, HES2, HHIPL1, HHIPL2, HIGD1B, HMSD, HNRNPA1L2, HPCAL4, HS3ST6, HUS1B, IFT46, IGDCC3, IGFL2, IGFL3, IGLON5, IGSF21, IGSF9B, IL17REL, INTS7, INTS8, IQUB, IRGQ, ISG20L2, ISY1, JAKMIP3, KANK3, KBTBD11, KBTBD4, KCTD14, KCTD20, KCTD3, KIAA1328, KIAA1586, KIAA1671, KIAA1755, KIF12, KLC4, KLHDC7A, KLHDC8A, KLHL13, KLHL18, KLHL23, KLHL38, KRABD2, KRT28, KRT32, KRT39, KRT73, LAGE3, LCE5A, LCN15, LDLRAD1, LENEP, LEPROTL1, LHFPL2, LILRA3, LPCAT4, LRCH2, LRRC10B, LRRC17, LRRC20, LRRC24, LRRC27, LRRC3, LRRC39, LRRC42, LRRC47, LYG1, LYSMD2, LYSMD4, MAB21L4, MAGEB18, MAGEB6, MAK16, MANEAL, MBOAT1, MED10, MED11, METTL2A, METTL8, MEX3D, MFAP3L, MORN5, MOSPD1, MPP4, MRGPRX3, MRPL16, MRPL17, MRPL43, MRPL9, MRPS25, MS4A13, MS4A15, MTMR10, MYL10, MYO15B, N4BP3, NACA2, NBPF1, NBPF3, NEURL1B, NEURL4, NHLRC4, NIBAN3, NICN1, NKAIN3, NKPD1, NOC4L, NOP16, NT5DC3, NUDCD2, NXPH2, NXPH3, OR10A3, OR10A6, OR10H5, OR10K2, OR11H12, OR1J2, OR1K1, OR2B6, OR2H1, OR2L2, OR2M4, OR4A15, OR4A16, OR4X2, OR52N1, OR56A3, OR5AR1, OR5B17, OR5B3, OR5K4, OR5M11, OR5M3, OR6N2, OR6Q1, OR8B3, OR8D2, OR8H1, OR8J3, OR9G9, OXNAD1, PAGE2, PAGE2B, PAGE3, PAMR1, PAQR4, PATE4, PCDHGA12, PHTF2, PHYHIPL, PKHD1L1, PLCXD1, PLEKHH1, PLEKHJ1, PNLIPRP1, PNPLA7, PODNL1, POGK, POM121L2, POTEH, PPIL4, PPM1N, PPP1R12C, PPP4R4, PRR3, PRSS53, PSG8, PTH2, R3HDM1, RABEPK, RALGPS2, RANBP6, RAPGEFL1, RASA2, RASL11A, RBIS, RBM12B, RBM27, RBM34, RFPL1, RFPL4B, RGPD3, RIMBP2, RLIG1, RNF122, RNF149, RNF175, RNF182, RNF44, RP1, RPS4Y2, RPS6KC1, RRM2, RTBDN, RUMY2, RUMY4, SAC3D1, SAMD1, SAMD5, SCML1, SEC61A2, SERP2, SFT2D1, SH2D4B, SHISA4, SIPA1L1, SLC10A6, SLC16A5, SLC35E3, SLC35F1, SLC38A10, SLC6A16, SMR3B, SMTNL2, SNAPC2, SNURF, SP9, SPANXN3, SPATS1, SPATS2, SPINK13, SPMAP2, SPMIP4, SPOCD1, SPRR2D, SPRYD3, SPRYD4, SPSB4, SSX5, SSX7, SUSD5, SYT15, TADA1, TAF1D, TBC1D2B, TBC1D8, TEKTIP1, TEX10, THSD7B, TIPE1, TLCD3A, TLCD4, TMC4, TMC7, TMCO4, TMEM121, TMEM125, TMEM143, TMEM161A, TMEM164, TMEM171, TMEM179, TMEM182, TMEM183A, TMEM185B, TMEM190, TMEM192, TMEM200B, TMEM200C, TMEM207, TMEM209, TMEM214, TMEM25, TMEM278, TMEM40, TMEM51, TMEM65, TMEM68, TMEM71, TMEM87B, TOMM20L, TPD52L3, TRANK1, TRIML1, TRIML2, TRMT2B, TRNP1, TSC22D2, TTC13, TTC9, TTC9C, TTLL6, UBFD1, UBL4B, UGT1A5, UGT3A1, UNC93A, VAT1L, VCF1, VCY, VHLL, VMA21, VPS13D, WDR31, WDR87, WDR89, WFDC10A, WSCD1, WSCD2, XKR5, XKR9, YIF1A, YIPF2, YRDC, ZBED11, ZBED2, ZBTB3, ZBTB41, ZCCHC24, ZCCHC9, ZDHHC18, ZFR2, ZMYND12, ZMYND19, ZNF17, ZNF181, ZNF223, ZNF226, ZNF227, ZNF250, ZNF280A, ZNF280C, ZNF324, ZNF343, ZNF37A, ZNF429, ZNF442, ZNF488, ZNF518B, ZNF526, ZNF547, ZNF549, ZNF561, ZNF57, ZNF571, ZNF574, ZNF575, ZNF596, ZNF599, ZNF600, ZNF606, ZNF625, ZNF629, ZNF648, ZNF674, ZNF678, ZNF679, ZNF684, ZNF695, ZNF706, ZNF709, ZNF714, ZNF716, ZNF763, ZNF772, ZNF777, ZNF784, ZNF787, ZNF821, ZNF844, ZSCAN10, ZSCAN18, ZXDB, ZZEF1
Column: pone.0296029.s014.xlsx-OS-KidneyRenal_PapilaryCelCarci-Gene

Paper: PMC10732413 (part 4 of 6)
